Paper: PMC8620614
Gene lists read by software from the paper's tables and supplementary files (Rummagene). Names were converted to human gene symbols, whatever the organism studied; row order is not kept.

Column: diagnostics-11-02035.nxml--Symbol
Caption: and after IVIG treatment. First, we investigated the 14 genes of the caspase family (**Table 2**)  Transcript expressions of caspases (CASPs) between Kawasaki disease patients and control subjectsCASP1CASP2CASP3CASP4CASP5CASP6CASP7CASP8CASP8AP2CASP9CASP10CASP12CASP14CASP16PYCARDIL-1αGSDMDNLRP3IL-1βIL-18
Genes (17): CASP2, CASP14, IL18, CASP7, CASP12, GSDMD, CASP4, PYCARD, NLRP3, CASP1, CASP3, CASP8AP2, CASP5, CASP9, CASP10, CASP8, CASP6
